Paper: PMC6230396
Gene lists read by software from the paper's tables and supplementary files (Rummagene). Names were converted to human gene symbols, whatever the organism studied; row order is not kept.

Column: OMCL2018-9595741.nxml--Gene_symbol
Caption: 8 (CASP8) and cytochrome c, and somatic (CYCS) were apparently reduced by SG-Tang treatment (**Table 1**)  Proteins identified by human apoptosis antibody arrayBADBIDCASP3CASP8CYCS
Genes (5): BAD CASP3 BID CYCS CASP8
